Paper: PMC3915307
Source: Rummagene, which extracts columns of genes from supplementary tables. Genes are given as human symbols even where the study used another organism, and not in the table's order.

Column: srep03994-s3.xls-Supplemental_Table_S2-Unnamed_2
Caption: Supplementary InformationSupplementary Table S2. Full Gene Ontology (GO) analysis of genes from Table S1
Genes (237): ABCG4, ABI3BP, ABTB1, AGO1, AHNAK2, ANKRD12, ATP10A, ATP1B1, ATP2B2, BAIAP2L1, BCAP31, BCL11A, BCORL1, BRD1, C1GALT1, CACNA1C, CACNA1D, CACNA1G, CACNA1H, CACNA1I, CADM2, CADPS, CADPS2, CD69, CDCA7L, CDH12, CDH8, CHD1, CHD7, CHGA, CHST10, CNOT6L, CNST, COL24A1, CSDC2, CSMD3, CSTF2T, CTBP1, CTTNBP2, CUL3, CUX1, DAG1, DCLK1, DDX3X, DIP2C, DIPK2A, DIRAS1, DNAJB1, DPYD, DTNA, DUSP4, DUSP5, DUSP8, EFR3A, EN2, EPHA5, ERBB4, ESRRA, ESRRG, ETFB, FGB, FGF9, FNDC5, FNIP1, FOXP2, GABRA1, GCA, GIT2, GLRX3, GNA13, GOLGA3, GPD2, GRIA1, GRIN2A, GRIP1, GRM2, GRM5, HEY2, HIPK2, HLA-DQA1, HLTF, HMGN3, HNRNPU, HTR2C, IGFBP5, IKZF1, ITGA5, JADE1, JDP2, KCNB2, KCNC1, KCND1, KCND2, KCNMB2, KCTD12, KIT, KLF15, KMT2A, LATS2, LCP2, LEMD3, LGI3, LIFR, LRRN3, LUZP1, MAN2A1, MAP3K13, MAP3K20, MAPK10, MARK1, MAX, MBD2, MCOLN3, MEGF11, MPP1, MTF1, MTSS1, MYBPC3, MYO1D, NAA25, NAB2, NBEA, NCOA1, NCOA3, NECAB3, NEFH, NEFL, NF1, NFASC, NFIA, NFIB, NFIX, NIPA1, NIPBL, NLGN4X, NLGN4Y, NOVA1, NR3C1, NRG2, NRP1, NRXN1, NSF, OXR1, PAIP1, PANX2, PDCD6, PDE1B, PDE4A, PDGFRA, PHF3, PIAS2, PIP4P2, PLEKHA8, PLK2, PLXNA3, PNKD, PPARGC1A, PPP1R16B, PPP2R5C, PRKAR2B, PTBP1, PTPN5, PTPRD, RASIP1, RASSF8, RBMS3, RCAN2, REXO1, RIMS3, RIMS4, RORA, RPGRIP1L, RREB1, RYR2, SAR1B, SATB2, SCN1A, SCN1B, SCN2A, SEMA4D, SERPINA3, SETD7, SEZ6L2, SFMBT2, SGK1, SHANK2, SHISA9, SHROOM2, SLC16A6, SLC17A6, SLC25A5, SLC6A1, SLC6A17, SLC6A8, SMC1A, SNN, SNRK, SPATA13, SPATA16, SPTB, SPTBN4, SRC, SRGAP3, SRPRA, SSBP3, ST13, ST3GAL3, STAC2, STX1B, SUB1, SULF1, SYN2, SYNCRIP, TBL1XR1, TCF3, TCF4, TEF, TMPO, TOP1, TSNAX, TWIST1, UBE2H, UBE3C, UBN2, USF2, USP36, USP46, VARS1, VKORC1, YBX1, YBX3, ZFYVE16, ZMYM2, ZMYND11, ZNF385A, ZNF385B, ZNF385D

Column: srep03994-s3.xls-Supplemental_Table_S2-Unnamed_5
Caption: Supplementary InformationSupplementary Table S2. Full Gene Ontology (GO) analysis of genes from Table S1
Genes (235): ABCG4, ABI3BP, ABTB1, AGO1, AHNAK2, ANKRD12, ATP10A, ATP1B1, ATP2B2, BAIAP2L1, BCAP31, BCL11A, BCORL1, BRD1, C1GALT1, CACNA1C, CACNA1D, CACNA1G, CACNA1H, CACNA1I, CADM2, CADPS, CADPS2, CD69, CDCA7L, CDH12, CDH8, CHD1, CHD7, CHGA, CHST10, CNOT6L, CNST, COL24A1, CSDC2, CSMD3, CSTF2T, CTBP1, CTTNBP2, CUL3, CUX1, DAG1, DCLK1, DDX3X, DIP2C, DIPK2A, DIRAS1, DNAJB1, DPYD, DUSP4, DUSP5, DUSP8, EFR3A, EN2, EPHA5, ERBB4, ESRRA, ESRRG, ETFB, FGB, FGF9, FNDC5, FNIP1, FOXP2, GABRA1, GCA, GIT2, GLRX3, GNA13, GOLGA3, GPAT3, GPD2, GRIA1, GRIN2A, GRIP1, GRM2, GRM5, HEY2, HIPK2, HLA-DQA1, HLTF, HMGN3, HNRNPU, HTR2C, IGFBP5, IKZF1, ITGA5, JADE1, JDP2, KCNB2, KCNC1, KCND1, KCND2, KCNMB2, KCTD12, KIT, KLF15, KMT2A, LATS2, LCP2, LEMD3, LGI3, LIFR, LRRN3, LUZP1, MAN2A1, MAP3K13, MAP3K20, MAPK10, MARK1, MAX, MBD2, MCOLN3, MEGF11, MPP1, MTF1, MTSS1, MYBPC3, MYO1D, NAA25, NAB2, NBEA, NCOA1, NCOA3, NECAB3, NEFH, NF1, NFASC, NFIA, NFIB, NFIX, NIPA1, NIPBL, NLGN4X, NLGN4Y, NOVA1, NR3C1, NRG2, NRP1, NRXN1, NSF, OXR1, PAIP1, PANX2, PDCD6, PDE1B, PDE4A, PDGFRA, PHF3, PIAS2, PIP4P2, PLEKHA8, PLK2, PLXNA3, PNKD, PPARGC1A, PPP1R16B, PPP2R5C, PRKAR2B, PTBP1, PTPN5, PTPRD, RASIP1, RASSF8, RBMS3, RCAN2, REXO1, RIMS3, RIMS4, RORA, RPGRIP1L, RREB1, RYR2, SAR1B, SATB2, SCN1A, SCN1B, SCN2A, SEMA4D, SERPINA3, SETD7, SEZ6L2, SFMBT2, SGK1, SHANK2, SHISA9, SHROOM2, SLC16A6, SLC17A6, SLC25A5, SLC6A1, SLC6A17, SLC6A8, SMC1A, SNN, SNRK, SPATA13, SPATA16, SPTB, SPTBN4, SRC, SRGAP3, SRPRA, SSBP3, ST13, ST3GAL3, STAC2, STX1B, SUB1, SULF1, SYN2, SYNCRIP, TBL1XR1, TCF3, TCF4, TEF, TMPO, TOP1, TSNAX, TWIST1, UBE2H, UBE3C, UBN2, USF2, USP36, USP46, VARS1, VKORC1, YBX1, YBX3, ZFYVE16, ZMYM2, ZNF385A, ZNF385B, ZNF385D

Column: srep03994-s2.xls-mir-137_overlap_syndromic_non-s-Table_S1_List_of_miR-137_targets_also_identified_as_autism_candidate_genes
Caption: Supplementary InformationSupplementary Table S1. List of miR-137 targets also identified as autism candidate genes
Genes (261): ABCG4, ABI3BP, ABTB1, AFM, AGO1, AHCYL2, AHNAK2, ANKRD12, ANKRD13A, ATP10A, ATP1B1, ATP2B2, BAIAP2L1, BCAP31, BCL11A, BCORL1, BRD1, C1GALT1, CACNA1C, CACNA1D, CACNA1G, CACNA1H, CACNA1I, CADM2, CADPS, CADPS2, CD69, CDCA7L, CDH12, CDH8, CHD1, CHD7, CHGA, CHST10, CLEC16A, CNOT6L, CNST, COL24A1, CSDC2, CSMD1, CSMD3, CSTF2T, CTBP1, CTTNBP2, CUL3, CUX1, DAG1, DCLK1, DDX3X, DIP2C, DIPK2A, DIRAS1, DNAJB1, DPYD, DTNA, DUSP4, DUSP5, DUSP8, EFR3A, EN2, EPHA5, ERBB4, ESRRA, ESRRG, ETFB, FAM81A, FBXO33, FGB, FGF9, FNDC5, FNIP1, FOXP2, GABRA1, GCA, GIT2, GLRX3, GNA13, GOLGA3, GPD2, GRIA1, GRIN2A, GRIP1, GRM2, GRM5, HEY2, HIPK2, HLA-DQA1, HLTF, HMGN3, HNRNPU, HTR2C, IGFBP5, IKZF1, ITGA5, JADE1, JDP2, KCNB2, KCNC1, KCND1, KCND2, KCNMB2, KCTD12, KIT, KLF15, KMT2A, LATS2, LCP2, LEMD3, LGI3, LIFR, LRATD1, LRRN3, LRRTM4, LUZP1, MAN2A1, MAP3K13, MAP3K20, MAPK10, MARK1, MAX, MBD2, MCOLN3, MEGF11, MOB4, MPP1, MTF1, MTSS1, MYBPC3, MYO1D, NAA25, NAB2, NBEA, NCOA1, NCOA3, NECAB3, NEFH, NEFL, NF1, NFASC, NFIA, NFIB, NFIX, NIPA1, NIPBL, NLGN4X, NLGN4Y, NOVA1, NR3C1, NRG2, NRP1, NRXN1, NSF, NSG1, NUDCD3, OSBP2, OSBPL8, OSER1, OXR1, PAIP1, PANX2, PDCD6, PDE1B, PDE4A, PDGFRA, PGP, PHF3, PIAS2, PIP4P2, PLEKHA8, PLK2, PLXNA3, PNKD, PPARGC1A, PPP1R16B, PPP2R5C, PRKAR2B, PTBP1, PTPN5, PTPRD, RASIP1, RASSF8, RBMS3, RCAN2, REXO1, RIC1, RIMS3, RIMS4, RNF157, RORA, RPGRIP1L, RREB1, RSKR, RYR2, SAR1B, SATB2, SCN1A, SCN1B, SCN2A, SEMA4D, SERPINA3, SETD7, SEZ6L2, SFMBT2, SGK1, SHANK2, SHISA9, SHROOM2, SLC16A6, SLC17A6, SLC25A5, SLC6A1, SLC6A17, SLC6A8, SMC1A, SNN, SNRK, SPATA13, SPATA16, SPTB, SPTBN4, SPTY2D1, SRC, SRGAP3, SRPRA, SSBP3, ST13, ST3GAL3, STAC2, STX1B, SUB1, SULF1, SYN2, SYNCRIP, TBL1XR1, TCF3, TCF4, TEF, TLCD4, TMPO, TOP1, TSNAX, TTC28, TWIST1, UBE2H, UBE3C, UBN2, USF2, USP36, USP38, USP46, VARS1, VKORC1, YBX1, YBX3, ZDHHC1, ZFYVE16, ZMYM2, ZMYND11, ZNF385A, ZNF385B, ZNF385D
